Paper: PMC10193022
Source: Rummagene, which extracts columns of genes from supplementary tables. Genes are given as human symbols even where the study used another organism, and not in the table's order.

Column: mmc3.xlsx-Sheet1-GENE
Caption: the empty vector control and further data mining, we obtained 74 hits (Figure 8A, **Table S2**)  Table S2. Excel file with LC-MS filtered Bait Prey candidate interaction list, related to Figure 8
Genes (70): AIFM1 ARF1 ATAD3B BAG2 BAG6 CCT2 CCT3 CCT4 CCT5 CCT6A CCT7 CCT8 DNAJB1 DNAJB12 DNAJB6 DNAJC7 DYNC1H1 EIF4G1 FANCI FAS G3BP1 G3BP2 GEMIN4 GET4 GPD1L HAX1 HEATR1 HELZ HUWE1 LARP4 LAS1L MAN1B1 MAP7D1 MLF2 MTHFD1L PABPC1 PABPC4 PFDN2 POLR2A POLR2B PPP6R3 PSMB4 PSMB5 PSMC1 PSMC2 PSMC5 PSMC6 PSMD10 PSMD13 PSMD2 PSMD4 PSMD6 PSMD7 PUM1 QARS1 RADX RIOK3 RNF126 RNF5 RPS27A SCD SMC3 SMC4 TAF6L TARDBP TMX3 TRAF4 UBL4A UPF1 VBP1
